Paper: PMC12755973
Gene lists read by software from the paper's tables and supplementary files (Rummagene). Names were converted to human gene symbols, whatever the organism studied; row order is not kept.

Column: BLOODA_ADV-2025-017219-mmc1.xlsx-ST1-Unnamed_7
Genes (10): BCL11B, KMT2A, MLLT10, NKX2-1, NKX2-5, NUP214, NUP98, SPI1, TLX1, TLX3

Column: BLOODA_ADV-2025-017219-mmc1.xlsx-ST2-Unnamed_1
Genes (7): DDX10, ERBIN, PIK3R1, SCN2A, SLC12A1, STIL, ZCCHC8

Column: BLOODA_ADV-2025-017219-mmc1.xlsx-ST3-Unnamed_7
Genes (525): AARS1, ABCA7, ACAP1, ADGRA3, ADNP2, AHCTF1, ALAS1, ANKIB1, ANKRD36, ANKRD36B, ANKRD36C, ANKRD44, ANKRD49, ANP32E, ANXA2, AP4B1, APC, API5, AQR, ARFGAP2, ARHGAP30, ARHGEF18, ARID2, ARID4B, ARMC1, ARPC1B, ASH1L, ASH2L, ASXL1, ATL2, ATP2C1, ATP2C2, ATP5F1B, ATP6V1B2, ATP8B4, ATXN7, AUP1, AZIN1, BACH1, BARD1, BASP1, BAZ2B, BBS9, BLMH, BMS1, BOD1L1, BOLA2-SMG1P6, BPTF, BRD10, BUB1, BUB3, CA1, CALR, CARS2, CASP3, CCDC88A, CCDC90B, CCND3, CCNG1, CD1A, CD2BP2, CD84, CDK12, CDK17, CDKAL1, CENPC, CENPF, CENPU, CEP192, CEP250, CEP290, CEP295, CEP70, CEPT1, CHAF1A, CHI3L2, CIAPIN1, CIP2A, CKS1B, CLCN3, CLDND1, CLIC1, CMPK1, COASY, COG3, COL17A1, COPA, CORO1C, CPNE1, CTSH, CTSL, DAG1, DBNL, DCK, DDT, DDX11, DDX18, DDX24, DDX46, DDX5, DDX60, DDX60L, DEF6, DENND4C, DENND6A, DIS3, DLD, DNM1L, DOCK5, DOCK8, DPYD, DRAP1, E2F4, EEF1E1, EIF2A, EIF4G2, ELK4, ELOA, ELP1, EML2, EPRS1, EPSTI1, ERCC1, ERCC4, ETFB, EXOC1, EXOC6, FAM133B, FANCA, FAS, FASTKD3, FBXO5, FBXW7, FBXW8, FCGR3A, FDPS, FEM1A, FGD3, FGFBP2, FIRRM, FNBP1, FPGS, FPR1, FRMD4B, FRYL, FYTTD1, FZD6, GALNT11, GCN1, GGCT, GIGYF2, GIN1, GINS2, GIPC1, GLG1, GMPS, GNAQ, GOLGA4, GOLGA6L9, GOLGA8A, GOLGA8J, GON4L, GPX1, GTF2B, GTF2E1, GUF1, H1-5, H2BC18, H3-3A, H4C1, HARS1, HBA1, HBD, HBG2, HCLS1, HEATR1, HECTD4, HIVEP2, HLA-A, HLA-B, HLA-C, HLA-DQA1, HLA-DQA2, HLA-F, HLA-G, HMGA1, HMGCL, HNRNPCL1, HNRNPF, HNRNPR, HSP90B1, HSPH1, IFI44, IFT172, IKBKE, IL7R, IMPACT, INSIG1, IPO5, IQGAP1, IQGAP2, ITGA4, ITPR2, JAML, JMJD8, KBTBD6, KDM1A, KDM5B, KIF11, KIF23, KLHL28, KMT5B, L3MBTL3, LARP1, LILRA1, LILRA2, LMBR1, LNPK, LRCH3, LRRK2, LTA4H, LYSET, MACF1, MACO1, MAP3K2, MAP7D3, MBD1, MCM3AP, MCM7, MCRS1, MDN1, METTL1, MGAM, MIA2, MIA3, MINDY2, MKS1, MMS19, MPI, MRE11, MRI1, MRPL43, MRPL58, MSI2, MYG1, MYO7B, MYO9A, NBAS, NBPF12, NBPF26, NBPF8, NBPF9, NCAPH2, NCOA3, NETO2, NF1, NGLY1, NIBAN1, NKAP, NLK, NMD3, NMT2, NOC3L, NOL6, NOL8, NOP14, NOP58, NPEPL1, NR2C2, NRDC, NRIP1, NSMCE4A, NUDT1, NUF2, NUMA1, NUP160, NUP42, NUSAP1, OCIAD1, OMA1, OSTF1, OSTM1, PACC1, PAICS, PALM2AKAP2, PAPOLA, PAPOLG, PAXX, PCTP, PDXDC1, PGD, PHKB, PHLDB2, PHTF1, PI4KA, PIK3CA, PIK3CG, PIP4K2B, PIP4P1, PKM, PKP4, PLRG1, PLXNC1, PNRC2, POLR3C, PPIL1, PPP4R2, PRDX5, PRKAR2A, PRKCD, PRKDC, PRPF18, PRRC2C, PRTFDC1, PSEN1, PSMA4, PSMD1, PSMD2, PTPN11, PUM2, PWP1, QARS1, QSER1, R3HCC1L, RABGAP1, RAD50, RAG1, RALGAPA1, RAN, RARS1, RASGRP2, RASSF1, RBBP6, RBFA, RBM15, RBM19, RBM25, RBM34, RCBTB2, RCC1L, RESF1, RFX3, RGPD3, RGPD4, RGS10, RHNO1, RHOA, RIF1, RIOK1, RIOK2, RMND5A, RNF14, RNF213, RNF214, RNFT1, RPF1, RPL13, RPL15, RPLP2, RRBP1, RSF1, RTF1, RUSF1, RXYLT1, S100A6, SAAL1, SCAMP2, SCLT1, SCMH1, SCYL2, SDE2, SDHD, SEC24B, SECISBP2, SEMA4D, SENP2, SENP6, SERGEF, SERINC1, SETD2, SH3GLB2, SIRAL1, SIT1, SKA3, SLC15A4, SLC25A13, SLC25A33, SLC35H1, SLC6A6, SLC7A1, SLC9A8, SMARCC1, SMC2, SMC5, SMG7, SMYD4, SNAP47, SNRNP35, SNRNP40, SNX29, SPAG5, SPAG9, SPDL1, SPG11, SPICE1, SPN, SPSB3, SQSTM1, SRP9, SRRT, ST3GAL1, STK10, STXBP5, STYXL1, SUCLA2, SUPT5H, SURF6, SYNE1, SYNE2, SYTL1, TAF5L, TAGLN2, TAP1, TARP, TASOR2, TASP1, TBCC, TCF12, TCTN2, TDRD3, TEP1, TFDP2, TFRC, THAP3, THEMIS, THOP1, TIMM23B, TLK1, TLK2, TMEM132D, TMEM259, TMEM42, TMEM71, TMOD3, TNFAIP3, TNRC6B, TOMM40L, TOPBP1, TRAF3IP3, TRAFD1, TRANK1, TRIM22, TRIM24, TRMT61B, TSEN2, TSPAN32, TSR3, TTC17, TTC39B, TTC7A, TTK, TTN, TYW1B, UBAP2, UBE2J2, UBE2M, UBE3C, UBXN6, UHMK1, UIMC1, USP16, USP7, USP8, UTRN, UXS1, VANGL1, VPS13C, VTA1, WAPL, WASHC2C, WNK1, XAF1, YEATS2, YLPM1, YWHAB, ZBED5, ZBTB6, ZC3H13, ZEB1, ZFAND2A, ZFC3H1, ZFYVE26, ZMYM4, ZMYM6, ZNF138, ZNF17, ZNF234, ZNF236, ZNF26, ZNF263, ZNF280D, ZNF317, ZNF329, ZNF347, ZNF354B, ZNF397, ZNF510, ZNF513, ZNF544, ZNF717, ZNF721, ZNF728, ZNF740, ZNF766, ZNF770, ZNF780B, ZNF823, ZNF845, ZNF85, ZNF875, ZNF91, ZNG1A, ZRANB1, ZRANB3, ZSCAN2

Column: BLOODA_ADV-2025-017219-mmc1.xlsx-ST3-Unnamed_12
Genes (520): AARS1, ABCA7, ACAP1, ADGRA3, ADNP2, AHCTF1, ALAS1, ANKIB1, ANKRD36, ANKRD36B, ANKRD36C, ANKRD44, ANKRD49, ANP32E, ANXA2, AP4B1, APC, API5, AQR, ARFGAP2, ARHGAP30, ARHGEF18, ARID2, ARID4B, ARMC1, ASH1L, ASH2L, ASXL1, ATL2, ATP2C1, ATP2C2, ATP5F1B, ATP6V1B2, ATP8B4, ATXN7, AUP1, AZIN1, BACH1, BARD1, BASP1, BAZ2B, BBS9, BLMH, BMS1, BOD1L1, BOLA2-SMG1P6, BPTF, BRD10, BUB1, BUB3, CA1, CALR, CARS2, CASP3, CCDC88A, CCDC90B, CCND3, CCNG1, CD1A, CD2BP2, CD84, CDK12, CDK17, CDKAL1, CENPC, CENPF, CENPU, CEP192, CEP250, CEP290, CEP295, CEP70, CEPT1, CHAF1A, CHI3L2, CIAPIN1, CIP2A, CKS1B, CLCN3, CLDND1, CLIC1, CMPK1, COASY, COG3, COL17A1, COPA, CORO1C, CPNE1, CTSH, CTSL, DAG1, DBNL, DCK, DDT, DDX11, DDX18, DDX24, DDX46, DDX5, DDX60, DDX60L, DEF6, DEFA3, DENND4C, DENND6A, DIS3, DLD, DNM1L, DOCK5, DOCK8, DPYD, DRAP1, E2F4, EIF2A, EIF4G2, ELK4, ELOA, ELP1, EML2, EPRS1, EPSTI1, ERCC1, ERCC4, ETFB, EXOC1, EXOC6, FAM133B, FANCA, FAS, FASTKD3, FBXO5, FBXW7, FBXW8, FCGR3A, FDPS, FEM1A, FGD3, FGFBP2, FIRRM, FNBP1, FPGS, FPR1, FRMD4B, FRYL, FYTTD1, FZD6, GALNT11, GCN1, GGCT, GIGYF2, GIN1, GINS2, GIPC1, GLG1, GMPS, GNAQ, GOLGA4, GOLGA6L9, GOLGA8A, GOLGA8J, GON4L, GPX1, GTF2B, GTF2E1, GUF1, H1-5, H2BC18, H3-3A, H3C14, H4C1, HARS1, HBA1, HBD, HBG2, HCLS1, HEATR1, HECTD4, HIVEP2, HLA-A, HLA-B, HLA-C, HLA-DQA1, HLA-DQA2, HLA-F, HLA-G, HMGA1, HMGCL, HNRNPCL1, HNRNPF, HNRNPR, HSP90B1, HSPH1, IFI44, IFT172, IKBKE, IL7R, IMPACT, INSIG1, IPO5, IQGAP1, IQGAP2, ITGA4, ITPR2, JAML, JMJD8, KBTBD6, KDM1A, KDM5B, KIF11, KIF23, KLHL28, KMT5B, L3MBTL3, LARP1, LILRA1, LILRA2, LMBR1, LNPK, LRCH3, LRRK2, LTA4H, MACF1, MACO1, MAP3K2, MAP7D3, MBD1, MCM3AP, MCM7, MCRS1, MDN1, METTL1, MGAM, MIA2, MIA3, MINDY2, MKS1, MMS19, MPI, MRE11, MRI1, MRPL43, MRPL58, MSI2, MYG1, MYO7B, MYO9A, NBAS, NBPF12, NBPF26, NBPF8, NBPF9, NCAPH2, NCOA3, NETO2, NF1, NGLY1, NIBAN1, NKAP, NLK, NMD3, NMT2, NOC3L, NOL6, NOL8, NOP14, NOP58, NPEPL1, NPIPB4, NR2C2, NRDC, NRIP1, NSMCE4A, NUDT1, NUF2, NUMA1, NUP160, NUP42, OCIAD1, OMA1, OSTF1, OSTM1, PACC1, PAICS, PALM2AKAP2, PAPOLA, PAPOLG, PAXX, PCTP, PDXDC1, PGD, PHKB, PHLDB2, PHTF1, PI4KA, PIK3CA, PIK3CG, PIP4K2B, PIP4P1, PKM, PKP4, PLRG1, PLXNC1, PNRC2, POLR3C, PPIL1, PPP4R2, PRDX5, PRKAR2A, PRKCD, PRKDC, PRPF18, PRRC2C, PRTFDC1, PSEN1, PSMA4, PSMD1, PSMD2, PTPN11, PUM2, PWP1, QARS1, QSER1, R3HCC1L, RABGAP1, RAG1, RALGAPA1, RAN, RARS1, RASGRP2, RASSF1, RBBP6, RBFA, RBM15, RBM19, RBM25, RBM34, RCBTB2, RCC1L, RESF1, RFX3, RGPD1, RGPD3, RGPD4, RGS10, RHNO1, RHOA, RIF1, RIOK1, RIOK2, RMND5A, RNF14, RNF213, RNF214, RNFT1, RPF1, RPL13, RPL15, RPLP2, RRBP1, RSF1, RTF1, RUSF1, RXYLT1, S100A6, SAAL1, SCAMP2, SCLT1, SCMH1, SCYL2, SDE2, SEC24B, SECISBP2, SEMA4D, SENP2, SENP6, SERGEF, SERINC1, SETD2, SH3GLB2, SIRAL1, SIT1, SKA3, SLC15A4, SLC25A13, SLC25A33, SLC35H1, SLC6A6, SLC7A1, SLC9A8, SMARCC1, SMC2, SMC5, SMG7, SMYD4, SNAP47, SNRNP35, SNRNP40, SNX29, SPAG5, SPAG9, SPDL1, SPG11, SPN, SPSB3, SQSTM1, SRP9, SRRT, ST3GAL1, STK10, STXBP5, STYXL1, SUCLA2, SUPT5H, SURF6, SYNE1, SYNE2, SYTL1, TAF5L, TAGLN2, TAP1, TASOR2, TASP1, TBCC, TCF12, TCTN2, TDRD3, TEP1, TFDP2, TFRC, THAP3, THEMIS, THOP1, TLK1, TLK2, TMEM132D, TMEM259, TMEM42, TMEM71, TMOD3, TNFAIP3, TNRC6B, TOMM40L, TOPBP1, TRAF3IP3, TRAFD1, TRANK1, TRIM22, TRIM24, TRMT61B, TSEN2, TSPAN32, TSR3, TTC17, TTC39B, TTC7A, TTK, TTN, TYW1B, UBAP2, UBE2J2, UBE2M, UBE3C, UBXN6, UHMK1, UIMC1, USP16, USP7, USP8, UTRN, UXS1, VANGL1, VPS13C, VTA1, WAPL, WASHC2C, WNK1, XAF1, YEATS2, YLPM1, YWHAB, ZBED5, ZBTB6, ZC3H13, ZEB1, ZFAND2A, ZFC3H1, ZFYVE26, ZMYM4, ZNF117, ZNF138, ZNF17, ZNF234, ZNF236, ZNF26, ZNF280D, ZNF317, ZNF329, ZNF347, ZNF354B, ZNF397, ZNF510, ZNF513, ZNF544, ZNF717, ZNF721, ZNF728, ZNF740, ZNF766, ZNF770, ZNF780B, ZNF823, ZNF845, ZNF85, ZNF875, ZNF91, ZNG1A, ZNG1F, ZRANB1, ZRANB3, ZSCAN2

Column: BLOODA_ADV-2025-017219-mmc1.xlsx-ST4-Unnamed_7; BLOODA_ADV-2025-017219-mmc1.xlsx-ST4-Unnamed_12
Genes (16): DNMT3A, EP300, FBXW7, IDH1, IDH2, IKZF1, KRAS, NOTCH1, NRAS, PHF6, PIK3CA, PIK3R1, PTEN, TP53, USP11, USP7
